Paper: PMC6611921
Source: Rummagene, which extracts columns of genes from supplementary tables. Genes are given as human symbols even where the study used another organism, and not in the table's order.

Column: main.nxml--Symbol
Caption: as Compared with the Group of 39 CKD Patients Showing a Stable Disease course (**Table 3**)  RAAGs associated with CKD progressionC3LTFIL7RNNMTCD52UBDAPBB1IPCFBMMP7VCANCLDN1ITGB2MICALL2INPP5DCLUITPR3TMPRSS4WFDC2CDH6TSPAN1ANXA1GLSTNFRSF11BCXCL6TPBGNOS3CGNL1STARD8CDKN2ALPLEGF
Genes (31): NOS3, CD52, CGNL1, TPBG, UBD, MICALL2, VCAN, TNFRSF11B, LPL, ITPR3, ANXA1, CLU, IL7R, CFB, WFDC2, TMPRSS4, ITGB2, C3, CXCL6, CDKN2A, LTF, CDH6, INPP5D, CLDN1, STARD8, APBB1IP, NNMT, MMP7, GLS, TSPAN1, EGF

Column: mmc1.xlsx-S-Table1-Symbol
Caption: 1 (FN1), or apolipoprotein E (APOE). The full list of RAAGs is available in **Supplementary Table S1**  Supplementary Table S1Complete renal age-associated gene (RAAG) set Supplementary Table 1 holds the complete list of 634 RAAGs along with information on the underlying data sources. The Gene Symbol as well as the Ensembl GeneID is provided as gene identifiers
Genes (633): GLS, WNK1, GHR, ETFB, BTG2, PLCG2, IGF1R, PLGLB1, ERCC5, GLRX2, TPRA1, EPAS1, ARG2, FBN1, INSR, CREB1, PPP1R9A, NUDT1, GSK3B, SIRT7, KAT6A, RSL1D1, PAPPA2, TREH, RHOBTB3, ADH5, TSPO, LCN2, SLC16A7, LMNA, C3, C7, MIF, GSS, FZR1, ERCC1, NFKB1, SIRT6, PPP1CA, IGFBP5, JUN, SERPINE2, FXYD4, APEX1, MLLT11, MRC1, OPA1, EGR1, PCMT1, C1S, FBLN2, EEF1A1, CCDC8, TOX3, SUN1, MME, ATP6V1G3, GABARAPL1, CAV2, BUB3, DGAT1, BCL6, PPARG, FCAMR, HTRA2, CDKN1A, SLC37A4, CNP, ATG7, TOP1, DKK3, SOD2, HMGA1, WRN, A1CF, ATM, PCYT1B, NCOR1, RHCG, H2AX, HOXB7, ACSM5, UPP2, CASP9, PRDX1, UBB, OAS3, ERCC3, NEBL, HBP1, FOS, PCK2, DRAXIN, RICTOR, EZH2, GRB2, NOS3, MLH1, UBE2I, MPPED2, GSN, PON3, NFKBIA, BCL2L12, FN1, TAF1, HSPA1B, CRYAB, CDH6, PLG, UBD, ENG, KNG1, SERPINA3, CREBBP, MAP3K5, ZFPL1, CXCL6, ADM, RRAGD, ID2, ABAT, CGAS, USP13, APOD, CDC42, HDAC2, ATP5PO, TSPAN1, FBP1, MXD1, NAPSA, CYP27B1, BARX1, HSPA1A, BCL2, FOXO1, HSP90AA1, YME1L1, CASP3, POLB, GSR, EEIG1, GPD1, DNALI1, UGT2B17, CALR, NR3C1, COL6A3, SLC13A1, CXCL8, GSTA4, MICALL2, MIPEP, KL, VSNL1, PEX5, BMAL1, PLA2R1, PARP1, A2M, COL15A1, PTH1R, SIRT1, CFB, PKIB, EIF2B5, PNPT1, TIMP1, TPBG, NPM1, CGNL1, PDPK1, CDH11, AGT, UCHL1, PAWR, PGGHG, FSCN1, NAPEPLD, FTO, SCAP, PRIM1, ZNF354A, MTOR, PEPD, ZMPSTE24, HMGA2, AGER, C1QB, EIF5A2, SLC12A2, MAPK9, ALPK2, CANX, ROMO1, TOX, KRAS, GABRP, CPEB3, MBD3, DEFB1, SOD1, ANXA2, MAPKAPK5, SLC12A3, CEBPA, CXCL2, IGFBP3, MAP2K1, HGF, PLPPR1, TP53BP1, PIN1, TIMP2, CASP2, TERF2, SIN3A, RGS1, STUB1, ESPL1, MT-ATP6, HMGCR, SERPING1, SULT1C2, BECN1, PPARA, EGF, ATP2B1, DOCK11, LEPR, ING2, APOM, RECQL4, TFPI, GRHPR, HYAL2, ARSL, SOCS2, TGFB1, PTPN1, TXN, HDAC1, XRCC5, SNCA, LSM5, MELK, LPL, SLC5A12, LMNB1, BPHL, FGFR1, HSF2, CD52, STK11, VCP, PSAT1, ERO1A, MSRA, KCNAB2, NUP210, CTNNA1, BAX, SLC39A5, LIMS1, ACAT1, CHEK2, TBX2, APBB1IP, NQO1, TMEM174, PRMT6, RWDD1, FABP1, APOE, GAB1, ALAD, MAP3K3, PRNP, TRAT1, DDC, PPM1D, TERT, MYC, CDKN2A, MBD2, NIN, CALML3, BAIAP2L2, CSNK1A1, DLGAP1, CLDN1, CCN2, LARP4, COL4A2, AGPAT2, NSMCE2, ETNK2, INPP5D, C1orf162, MT-ND4, YPEL3, LUM, TRAP1, SLC22A2, JAK2, PPIP5K2, KYNU, DDIT3, ZKSCAN3, TMPRSS4, ANXA1, INS, ANKS4B, POSTN, PLK2, GMNN, WDR72, SERP1, SPARCL1, CSNK1E, TRDMT1, GLYAT, JCHAIN, DNAJA3, CISD2, ZNF711, PRLR, PGPEP1, MAPT, ZIC3, CEBPB, HPD, SLC13A3, HGD, MORC3, RNF186, HMGB1, SERPINE1, PRG2, GLO1, AASS, ATP6AP2, SLC9A2, ABL1, WRAP53, C1QA, APP, EP300, HSPD1, ERCC4, EPOR, TP53, CLU, NCOR2, TMPRSS2, IKBKB, AK4, EEF2, SERPINF1, SRF, ELN, CYFIP2, ATF2, MOCS3, RBL1, PHTF2, PTPN11, IL7, NDUFS6, XPA, TGM2, CYP1A1, LRP1, GPA33, PCNA, TERF1, CACYBP, RFTN1, DAG1, HMGB2, RAD54L, CHI3L2, TRHDE, ALDH6A1, TAGLN, SUMO1, C1R, EPS8, BHMT2, HSPA8, MYH9, EEF1E1, GPX4, GSTP1, BRCA1, FGF23, NOX4, PIK3CA, AGTR2, MMP7, MT-CO1, EFEMP1, PYCR1, PTEN, PRKCD, FLT1, RELA, EIF2S1, TPM1, CISH, ESRRG, MSH6, COQ7, IL6, SMC5, PIK3CB, VCAN, ZNF277, SIRT3, PCK1, APTX, ICAM1, GPX1, CCL20, CDK7, CTSV, SLC6A12, MAPK14, C1QC, TPP2, SERPINA5, PDE4D, HESX1, CCL2, MALT1, ECRG4, KLF9, YWHAZ, HSF1, HPGD, DEFA4, MXI1, IRS1, BLM, REEP6, TNF, KIF13B, AKT3, TNFRSF1B, MED1, IRS2, TYRP1, SREBF1, POLR3H, POLA1, RARRES1, ILK, BSCL2, PDGFB, TOP2B, SHC1, ARHGAP1, BMI1, PLAU, FMO5, PHYH, AIFM1, GNRH1, ADH4, SLC22A11, DCN, HIF1A, MSH2, SLC31A1, ITGB2, VDR, LONP1, MAPK8, RPS6KB1, EDNRB, CDK1, STARD8, PSEN1, CES2, THSD7A, TNFRSF11B, ENDOG, ACE, PIK3R1, PRDM2, PTPN4, LTF, GSTA3, NFE2L2, COL3A1, COL1A1, PAH, MSR1, CRHBP, JUND, DHRS4, SLPI, SEC63, RB1, MCAM, NFKB2, VCAM1, PDCD4, UAP1, MMP20, ISOC2, MAPK3, MPC1, PTK2, MTR, MDM2, IL7R, RHOT2, P4HA2, RPA1, DBN1, SFXN2, VEGFA, POLG, STAT1, UCP2, MOXD1, SP1, XRCC6, HECTD4, LITAF, WFDC2, CKB, ZMIZ1, IDE, PICALM, NNMT, LYZ, STAB1, EDN1, IGFBP2, POLD1, PDGFRA, ASS1, GCLM, PAX2, C4A, TFCP2L1, HTT, MT-ND5, RGN, CAT, GAD1, HSPA9, RPGRIP1L, SDHC, CARM1, OGG1, GCLC, CXCL14, NUP62, NFE2L1, FOXO3, EFHD1, CYP8B1, LRP2, PROM1, PEG3, TTC33, COL4A3, CLDN8, OXCT1, GDA, ANK2, PRKDC, FXYD2, RPN2, MLXIPL, AMFR, KLHL3, ALDH4A1, CKAP2, SERPIND1, HDAC3, PRELP, LRRK2, TFDP1, PKLR, STAT5B, CDKN2B, CEACAM5, CLOCK, CTNNB1, DNMT3A, GPR61, GPNMB, SLC26A7, PPARGC1A, ACSF2, SPON1, TIMP3, CDC25C, TGFBR2, AKT1, CCN1, NOG, PML, CTSC, ERCC2, ACSM2B, EMD, RET, GSK3A, MT1E, NBN, ERBB2, PDGFRB, SQSTM1, ITPR3, ULK3, POLR1D, STAT3, GRN, IL10, IGF2, TNC, DLD, IRAK1, MAX, COL1A2, HRAS, TMEM38B

Column: mmc1.xlsx-S-Table1-Ensembl_GeneID
Genes (629): CDKN2A, DDC, CHI3L2, UGT2B17, SDHC, CCN3, SLC39A5, EFEMP1, MLXIPL, KLHL3, CLU, IL7, CDH6, MAP3K5, HOXB7, HSPA8, NFKB1, CDH11, SIRT3, ARHGAP1, CANX, NDUFS6, TMPRSS2, PIK3R1, MLLT11, PKIB, NAPEPLD, SERPIND1, NOX4, ACE, MAPT, MYH9, NSMCE2, MAP3K3, OGG1, SNCA, ABAT, STARD8, HMGCR, NFKBIA, ACAT1, SLC5A12, ING2, DAG1, FSCN1, UBE2I, GLYAT, POLR1D, PPM1D, MTR, GPA33, UAP1, MOCS3, GNRH1, IDE, PPARA, SERPINE2, DLGAP1, NCOR2, ILK, XRCC6, RB1, UBB, SERPINE1, EEF1E1, TOX3, ANK2, GCLM, RPA1, CASP2, CLOCK, EP300, KLF9, ADH5, ERO1A, GLS, MMP7, AKT3, IGF2, REEP6, TPBG, NCOR1, FXYD2, ANXA2, CACYBP, ARSL, PSAT1, RFTN1, ENG, PRKDC, HMGB2, CTSC, PCK2, NAPSA, CYP8B1, IRS2, TIMP2, PPP1CA, POSTN, FBLN2, COL1A2, ATP5PO, MAPK3, SLC13A1, SERPINA5, KCNAB2, OPA1, CYFIP2, COL4A2, TMEM174, YME1L1, TNFRSF1B, CEBPB, ERCC4, EEF1A1, ZNF711, PCK1, CREB1, PAX2, GAD1, EEF2, GRN, ICAM1, SRF, RGN, EPAS1, SLC12A2, EGR1, MTOR, PTK2, HGD, PNPT1, JUND, RHCG, SFXN2, STAT1, ALAD, LYZ, ARG2, POLB, PLPPR1, BMAL1, STAT3, COL15A1, PAH, CISD2, TFCP2L1, C1S, FOXO1, RICTOR, VDR, CDK7, C3, SLC26A7, PSEN1, CAT, RPGRIP1L, HSPA1A, UCHL1, HSF2, BCL6, IL10, COL1A1, AGPAT2, DRAXIN, KIF13B, TYRP1, IL7R, RBL1, CRYAB, LRRK2, DKK3, RNF186, PCMT1, SQSTM1, VSNL1, HBP1, CASP9, AGTR2, CLDN8, HESX1, ABL1, NQO1, ECRG4, YWHAZ, ZNF354A, IGFBP2, CFB, KNG1, CNP, DNAJA3, WFDC2, PAPPA2, CRHBP, COL4A3, TPP2, CES2, PKLR, IGF1R, P4HA2, PDGFB, ID2, TERT, RAD54L, PRELP, JCHAIN, ZKSCAN3, DEFB1, SPARCL1, CTNNA1, INPP5D, NEBL, A1CF, EPOR, YPEL3, BCL2L12, TIMP1, CGNL1, APOD, BCL2, EFHD1, MALT1, TP53, GPR61, BHMT2, PDGFRB, MCAM, TNFRSF11B, PICALM, CDC25C, HIF1A, WRAP53, PTH1R, PRLR, EGF, PGPEP1, LMNB1, PDCD4, EDN1, NOS3, CXCL14, TP53BP1, HSPA1B, TPRA1, NFE2L1, TOX, EIF2B5, ESPL1, TSPO, PRDX1, PARP1, MYC, GPNMB, RHOT2, HDAC3, HMGB1, KAT6A, NBN, SLC22A11, WRN, RET, LSM5, KYNU, AGER, CD52, EMD, VCAM1, CXCL6, DCN, SLPI, HYAL2, LIMS1, PDE4D, SPON1, MT1E, ADM, SUMO1, ATP6V1G3, ZMPSTE24, C1QC, BAIAP2L2, SLC9A2, XPA, PPP1R9A, SMC5, LEPR, ACSM2B, SULT1C2, COL6A3, EIF2S1, LMNA, NFKB2, BRCA1, ALPK2, RARRES1, ZIC3, NOG, C1orf162, ETFB, DDIT3, TERF2, LRP1, TNF, GMNN, TBX2, GSN, THSD7A, SIRT7, RHOBTB3, GPX4, MME, NUP62, SLC13A3, ERBB2, GSS, ERCC2, ROMO1, PRKCD, CHEK2, ZMIZ1, PDGFRA, DBN1, TFDP1, ERCC5, FOS, H2AX, UPP2, AK4, CALR, LRP2, SOCS2, ISOC2, CDKN1A, TIMP3, PTPN11, COQ7, FGF23, SIN3A, MIF, RSL1D1, DGAT1, PDPK1, ZNF277, CKAP2, CTSV, APOM, ALDH4A1, SUN1, PPIP5K2, AGT, GDA, PML, KRAS, UCP2, SERPINF1, HRAS, PPARG, PIK3CA, BAX, PRNP, MIPEP, BTG2, HPGD, STK11, GSTA4, HMGA1, TAF1, GABRP, PRDM2, MBD3, SCAP, GHR, CASP3, MMP20, TOP2B, MLH1, SLC16A7, POLD1, ANXA1, BARX1, OAS3, PCYT1B, ETNK2, ATP2B1, RGS1, CCL2, AKT1, LCN2, SIRT1, FN1, AIFM1, IGFBP3, TSPAN1, MSH2, A2M, FTO, BECN1, DNMT3A, CYP27B1, C1QA, PIN1, GAB1, PTPN4, APEX1, GLRX2, GPX1, GPD1, MAPK8, MPPED2, BLM, DOCK11, ATF2, CLDN1, ENDOG, APTX, ATM, ZFPL1, SEC63, SERPINA3, USP13, PLAU, TRAT1, FOXO3, PHTF2, UBD, NUP210, EDNRB, ATG7, NFE2L2, SLC22A2, PAWR, CYP1A1, TFPI, MAP2K1, SREBF1, TOP1, ANKS4B, ASS1, FZR1, HMGA2, C7, PEPD, MSR1, PLGLB1, CTNNB1, SLC37A4, RRAGD, ITPR3, HTT, HSPD1, DLD, SHC1, ACSF2, BMI1, ACSM5, CDC42, PEG3, RELA, MDM2, HDAC1, HPD, PCNA, ALDH6A1, NPM1, CCL20, BPHL, TRAP1, AASS, GSK3A, HSPA9, PRMT6, PYCR1, PON3, EIF5A2, TAGLN, GSK3B, MSH6, ITGB2, DNALI1, INSR, KL, GSTA3, MELK, TGM2, BUB3, POLA1, PPARGC1A, LITAF, NNMT, RECQL4, PEX5, FBN1, PTEN, ESRRG, TREH, CARM1, LONP1, SOD1, C1R, MAX, ULK3, WNK1, ELN, IRAK1, TMEM38B, SP1, GCLC, OXCT1, FBP1, TXN, HSF1, GLO1, TTC33, VEGFA, PLK2, MED1, CGAS, CAV2, MOXD1, HECTD4, EEIG1, APBB1IP, PTPN1, GSTP1, GRHPR, LUM, IL6, PROM1, CDK1, MAPK14, POLG, C1QB, TGFBR2, CCDC8, CSNK1A1, C4A, MICALL2, NIN, HGF, COL3A1, RPN2, CCN2, MRC1, EZH2, EPS8, DEFA4, MXI1, CEBPA, CCN1, SIRT6, SERPING1, FXYD4, XRCC5, LPL, MORC3, MAPK9, GABARAPL1, LTF, IKBKB, TGFB1, APOE, FCAMR, PLG, BSCL2, RWDD1, HSP90AA1, TPM1, INS, FLT1, WDR72, IRS1, PRIM1, FGFR1, NR3C1, SERP1, LARP4, VCAN, STUB1, TRHDE, TRDMT1, CSNK1E, STAT5B, CXCL2, POLR3H, JUN, CPEB3, DHRS4, VCP, ERCC1, CREBBP, ADH4, SLC31A1, CEACAM5, MBD2, HTRA2, ERCC3, GRB2, NUDT1, SLC6A12, FMO5, APP, TMPRSS4, CDKN2B, PLA2R1, AMFR, FABP1, MPC1, JAK2, STAB1, MSRA, SLC12A3, TERF1, CKB, RPS6KB1, TNC, PRG2, HDAC2, PHYH, CISH, MXD1, CXCL8, IGFBP5, PGGHG, ATP6AP2, CALML3, PIK3CB, MAPKAPK5, GSR, PLCG2
